Source: Rummagene, which extracts columns of genes from supplementary tables. Genes are given as human symbols even where the study used another organism, and not in the table's order.

Genes (7): C17orf107, JMJD7, JMJD7-PLA2G4B, MAPKBP1, NDUFB7, PLA2G4B, SLC4A11
Column: mmc12.xlsx-CNA_MN6_caner_all-Significant_CNAs_of_spiradenocarcinoma_3_log_2_copy_number_ratio
Caption: Supplementary_data12

Genes (496): A4GNT, ABCC4, ACTR3B, ADAMTSL4, ADGRL2, ADRB1, AFMID, AGO1, AGXT, AK5, ALOX12B, ALPK1, ALPL, AMMECR1, AMPH, AMT, ANAPC1, ANKH, ANKRD13B, ANKRD30A, ANXA8, AP1S1, AP4E1, APBA1, API5, ARHGAP36, ARHGEF40, ARID1A, ARID4B, ARMCX5-GPRASP2, ARSA, ASAP2, ASB17, ASPSCR1, ASS1, ASXL1, ATAD2, ATP1A2, ATP2A1, AUH, AXIN2, BAD, BAP1, BAX, BCL10, BCL11A, BCL9, BCR, BLTP2, BMPR1A, BRPF3, C1QBP, C1S, C9orf78, CACNA1F, CACNA1H, CACNA2D2, CACNA2D4, CACNG3, CACNG4, CALHM3, CAPN3, CASR, CCDC121, CCDC33, CCDC68, CD160, CD28, CD96, CDC6, CDH1, CEBPZ, CELA3A, CELSR2, CEP164, CEP57L1, CERT1, CFHR2, CHD3, CHD8, CIROZ, CLEC16A, CLPP, CNR1, CNTLN, CNTNAP2, COL11A1, COL2A1, COL3A1, COL4A5, COL7A1, COMMD4, COPA, CPAMD8, CPEB3, CPED1, CRHR1, CSF1R, CUL7, CUX1, CYFIP1, CYFIP2, CYP2F1, DAB1, DCAF15, DCHS1, DENND1B, DGKB, DHPS, DLL3, DLL4, DMWD, DNAH11, DNAH2, DNAJC2, DNAJC3, DOCK2, DOT1L, DPP10, DSP, DST, EARS2, EFCC1, EFHD1, EFHD2, EFR3A, ELMO1, ELOA2, EML2, EML6, EP300, EPHA2, EPHA3, EPHA5, ERBB2, ERFE, ERVV-1, ESPN, ETS2, EXOSC9, EXT1, EYA1, FAM124A, FAM174B, FAM221A, FBN1, FBRSL1, FCRL2, FER, FGF23, FLNA, FLOT2, FNDC8, FOXI3, FPGT-TNNI3K, FRS2, FZD10, GAL3ST3, GBA1, GEN1, GFI1B, GHR, GJB1, GLIS3, GNPTAB, GPATCH8, GPSM2, GRIA1, GRIK2, GRIN2B, GRIN3A, GRM1, GRN, GUK1, H2AC20, HCN4, HDAC2, HDAC4, HIF3A, HLA-A, HNRNPA2B1, HOXB1, HPSE2, HRAS, HSD17B10, HSPA12B, HSPA6, HUWE1, IDH3A, IDUA, IGFN1, IL17RA, IL1R2, INPP5D, INPPL1, INTS4, IP6K1, IPO11, IQCJ-SCHIP1, IQGAP1, IQGAP2, IQSEC2, IRS1, IRS4, JAKMIP1, KALRN, KCNC4, KCNMA1, KCNMB2, KCNQ1, KIAA1217, KIF1A, KIF21B, KIRREL1, KLHL20, KMT2A, KMT2B, KMT2D, KRAS, KRIT1, KRT6A, LAMA2, LAMA5, LARGE1, LDLRAP1, LGALS9C, LIN9, LRRC36, LTBP1, LY6H, MAGEL2, MAN1A2, MAP7, MAP9, MAPK4, MAPKAP1, MAST2, MAST4, MCMBP, MCPH1, MECP2, MED13L, MEPCE, MESD, MICOS10-NBL1, MIDN, MKLN1, MMP23B, MMUT, MNX1, MSX2, MTCL3, MUC12, MUC16, MUC19, MUC6, MUS81, MYH11, MYH4, MYH6, MYO15A, MYO5B, MYOM3, MYOZ2, MYRIP, NAALADL1, NAGLU, NBEAL1, NBPF12, NBPF14, NBPF8, NCF2, NCSTN, NDC1, NDUFS2, NEB, NEK10, NEUROD1, NEXN, NF1, NICOL1, NKX2-4, NLRP4, NPBWR1, NRG3, NRXN1, NRXN2, NT5C1B-RDH14, NTRK1, NXF2B, OPA1, OR10S1, OR5H14, OR6C75, OTULINL, OVCH1, P4HA2, PABIR3, PANK4, PBRM1, PCDH19, PCDHA1, PCDHA11, PCDHGB7, PCNT, PDE4C, PDE4D, PDHA1, PGBD2, PHIP, PIDD1, PIGT, PIGV, PIK3AP1, PIP5K1A, PKD1, PKHD1, PLCB1, PLCH1, PLEC, PLEKHA4, PLPP7, PLPPR5, PMS2, PNLIPRP3, POC1B, POFUT2, POLG, PPM1G, PPP5C, PRAMEF20, PRIM2, PRKAA2, PRKCQ, PRKN, PSG6, PSMA3, PSME2, PTCH1, PTCHD3, PTGER4, PTK2B, PTPRD, PUS10, PXDN, QSOX2, RAB33B, RAC3, RAD50, RALYL, RASA2, RASGRF2, RASGRP3, RASGRP4, RBFOX1, RBP4, RECQL4, RETREG1, RETREG3, RFC4, RFX8, RGPD8, RHD, RNF182, RNF186, RNF220, RP1, RPL35A, RYR3, SCN11A, SDK2, SEC24C, SEMA3A, SEPTIN5, SERINC2, SETD5, SETX, SF1, SGCD, SH3TC2, SHANK1, SHOC2, SIK3, SIPA1L3, SKI, SKIC3, SLC12A3, SLC16A2, SLC22A1, SLC22A5, SLC44A5, SLC4A8, SLC5A7, SLIT1, SNED1, SNX10, SORCS3, SPATA31C1, SPG11, SPINK5, SRRM3, STAB2, STAM, STARD13, STIP1, STK31, STK40, STMN1, STON2, SULT6B1, SUN1, SYNJ2, TAF5L, TAS2R43, TBC1D9B, TCEA1, TCEAL2, TCOF1, TCP10L, TEKTL1, TEX13B, TGFB2, TGFBR2, TGM4, THAP5, THSD7B, TICRR, TJP1, TKT, TLN1, TMED3, TMEM130, TMEM132C, TMEM132D, TMEM151B, TMEM250, TMEM63B, TMPRSS3, TMPRSS6, TNFSF14, TNNI2, TOPORS, TP53, TPM1, TPO, TPP1, TPSB2, TPX2, TRA2B, TRHR, TRIM67, TRIP11, TRIP4, TRPM6, TRPV3, TRRAP, TSPOAP1, TTBK1, TTC21B, TTLL9, TTN, TUBA3D, TUBB4A, TUBGCP5, TUT7, TVP23A, TYW1, UBE2M, UBR3, UNK, USH2A, USP17L15, USP17L25, USP2, USP26, USP6, UTP4, VPS13A, VPS13C, VWDE, VWF, WAS, WHRN, WNK1, ZAR1, ZDHHC11, ZFHX4, ZMAT3, ZNF250, ZNF382, ZNF410, ZNF513, ZNF536, ZNF577, ZNF587, ZNF750
Column: mmc2.xlsx-Sheet1-Unnamed_6
Caption: Supplementary_data2

Genes (499): ABCF1, ABI1, ABT1, ACBD5, ACBD7, ACTA2, ADARB2, ADCK5, ADCY8, ADGRB1, AGO2, AKAP6, AKR1C1, AKR1C2, AKR1C3, AKR1C4, AKR1E2, ALOX5AP, AMBN, AMER2, AMTN, ANHX, ANKRD16, ANKRD22, ANKRD26, ANKRD30A, AP4S1, APBB1IP, ARC, ARHGAP12, ARHGAP21, ARHGAP39, ARHGAP5, ARL5B, ARMC3, ASAP1, ASB13, ATAT1, ATP8A2, AURKA, BAMBI, BAZ1A, BCAS1, BEND7, BMI1, BOP1, BRMS1L, BTN1A1, BTN2A1, BTN2A2, BTN3A1, BTN3A2, BTN3A3, C10orf67, C1QL3, C6orf136, C8orf33, C8orf82, CABS1, CACNB2, CALML3, CALML5, CAMK1D, CASS4, CATSPERQ, CBLN4, CCDC166, CCDC3, CCDC7, CCNY, CDC123, CDK8, CDNF, CDX2, CELF2, CFL2, CH25H, CHRAC1, CLEC14A, COL22A1, COMMD3, COMMD3-BMI1, COMMD5, CPSF1, CREM, CSN3, CSTF1, CUBN, CUL2, CYC1, CYP11B1, CYP11B2, CYP24A1, DCK, DCLRE1C, DDR1, DENND3, DGAT1, DHTKD1, DHX16, DIP2C, DNAAF11, DNAJC1, DOK5, DTD2, EAPP, EBLN1, ECHDC3, EEF1D, EFR3A, EGLN3, ENAM, ENKUR, EPC1, EPPK1, EXOSC4, FAM107B, FAM135B, FAM171A1, FAM177A1, FAM209A, FAM209B, FAS, FBXL6, FBXO33, FDCSP, FER1L6, FLOT1, FLT1, FLT3, FOXA1, FOXH1, FRMD4A, FZD8, GABBR1, GAD2, GATA3, GC, GCNT7, GDI2, GEMIN2, GJD4, GLI4, GML, GNL1, GPAA1, GPIHBP1, GPR12, GPR158, GPR20, GPR33, GPT, GPX5, GPX6, GRINA, GRSF1, GSDMC, GSDMD, GSX1, GTF2H4, GTF3A, GTPBP4, GTSF1L, HACD1, HEATR5A, HECTD1, HFE, HGH1, HHLA1, HLA-A, HLA-E, HLA-F, HLA-G, HMGB1, HMGN4, HSF1, HSPA14, IDI1, IDI2, IER3, IFIT1, IFIT1B, IFIT2, IFIT3, IFIT5, IFT52, IL15RA, IL2RA, INSM2, ITGA8, ITGB1, ITIH2, ITIH5, JCHAIN, JRK, KATNAL1, KCNK9, KCNQ3, KHDRBS3, KIAA1217, KIF20B, KIF5B, KIFC2, KIN, KLF6, KLLN, LARP4B, LIPA, LIPF, LIPJ, LIPK, LIPM, LIPN, LNX2, LRFN5, LRRC14, LRRC24, LY6D, LY6E, LY6H, LY6K, LYNX1, LYPD2, LYZL1, LYZL2, MAF1, MALRD1, MAP3K8, MAPK15, MAS1L, MASTL, MBIP, MC3R, MCM10, MDC1, MEIG1, MIMS2, MIPOL1, MKX, MLLT10, MOB1B, MOG, MPP7, MRC1, MROH1, MROH5, MROH6, MRPS18B, MSRB2, MTIF3, MTMR6, MTPAP, MTSS1, MTUS2, MUC21, MUC22, MUC7, MYBL2, MYC, MYO3A, NAPRT, NDRG1, NDUFB9, NEBL, NET1, NFKBIA, NKAPL, NKX2-1, NKX2-8, NMT2, NMU, NPAS3, NPEPPS, NPFFR2, NRBP2, NRM, NRP1, NSMCE2, NSUN6, NUBPL, NUDT5, NUP58, OC90, ODAD2, ODAM, OLAH, OPLAH, OPRPN, OPTN, OR10C1, OR11A1, OR12D2, OR12D3, OR14J1, OR2B2, OR2B3, OR2B6, OR2H1, OR2H2, OR2J2, OR2J3, OR2W1, OR5V1, OTUD1, PAN3, PANK1, PARD3, PARP10, PAX9, PDCL2, PDSS1, PDX1, PFDN4, PFKFB3, PFKP, PGBD1, PHF20L1, PHYH, PIP4K2A, PITRM1, PLEC, PLXDC2, PNN, POLR1D, POM121L2, POMP, POU5F1B, PPP1R10, PPP1R11, PPP1R16A, PPP1R18, PPP2R3C, PRKCQ, PROSER2, PRPF18, PRR27, PRR3, PRRG4, PRSS16, PRTFDC1, PSCA, PSMA6, PTCHD3, PTEN, PTER, PTF1A, PTK2, PTP4A3, PUF60, RAB18, RALGAPA1, RASL11A, RBM17, RECQL4, RHPN1, RNF139, RNF39, RNF6, RNLS, RPL8, RPP21, RPP38, RSU1, RUFY3, SACK1H, SCAND3, SCGN, SCRIB, SCRT1, SCX, SEC23A, SEC61A2, SEPHS1, SFMBT2, SFTA2, SGK2, SHARPIN, SHISA2, SKIDA1, SLA, SLC16A12, SLC17A1, SLC17A2, SLC17A3, SLC17A4, SLC25A21, SLC33A2, SLC39A12, SLC39A4, SLC45A4, SLC46A3, SLC4A4, SLC52A2, SLC7A1, SLURP1, SMR3A, SMR3B, SNX6, SPAG6, SPATC1, SPTSSA, SQLE, SRP54, SSTR1, ST3GAL1, ST8SIA6, STAM, STAMBPL1, STRN3, SUV39H2, SVIL, TAF3, TATDN1, TFAP2C, TG, THEM6, THNSL1, TIGD5, TMEM236, TMEM65, TMEM71, TONSL, TOP1MT, TOX2, TRAPPC6B, TRAPPC9, TRDMT1, TRIB1, TRIM10, TRIM15, TRIM26, TRIM27, TRIM31, TRIM38, TRIM39, TRIM39-RPP21, TRIM40, TSHZ2, TSNARE1, TTC6, TUBAL3, TUBB, TUBB8, TYW2, UBD, UBL3, UCMA, UCN3, UPF2, URAD, USP12, USP6NL, USPL1, UTP3, VARS2, VIM, VPS28, WAC, WASF3, WDR37, WDR97, YME1L1, ZC3H3, ZEB1, ZFAT, ZFP41, ZFP57, ZFTRAF1, ZKSCAN3, ZKSCAN4, ZKSCAN8, ZMYND11, ZNF16, ZNF165, ZNF184, ZNF217, ZNF248, ZNF25, ZNF250, ZNF251, ZNF311, ZNF322, ZNF33A, ZNF34, ZNF37A, ZNF391, ZNF438, ZNF517, ZNF572, ZNF623, ZNF696, ZNF7, ZNF707, ZSCAN12, ZSCAN16, ZSCAN23, ZSCAN26, ZSCAN31, ZSCAN9
Column: mmc10.xlsx-Supp_data_5-Significant_CNAs_of_the_spiradenocarcinoma_1_log_2_copy_number_ratio
Caption: Supplementary_data10

Genes (721): AARD, ABCC3, ABI3, ACE, ACOT8, ACSF2, ADA, ADCY8, ADNP, AFMID, AGBL4, AGL, AK4, AKAP1, AKR1A1, AMZ2, ANAPC15, ANGPTL5, ANKFN1, ANKRD40, ANKRD60, ANO1, ANXA13, APCDD1L, APOH, APPBP2, ARAP1, ARF4, ARFGEF2, ARHGEF17, ARSG, ASAP1, ATAD2, ATG16L2, ATP6V1C1, ATP9A, ATPAF1, AURKA, AXIN2, AZIN1, B4GALNT2, B4GALT5, BAALC, BCAS1, BCAS3, BCAS4, BEND5, BIRC2, BIRC3, BIRC5, BLM, BMP7, BPTF, BRIP1, C11orf24, C17orf58, C17orf67, C1QTNF1, C1orf185, C1orf87, C2CD3, C5orf22, C8A, C8B, C8orf76, CA10, CA4, CACHD1, CACNA1G, CACNG1, CACNG4, CACNG5, CALCOCO2, CANT1, CASS4, CBLN4, CBX1, CCDC163, CCDC17, CCDC182, CCDC47, CCDC7, CCND1, CD40, CD79B, CDC14A, CDH22, CDK12, CDKN2C, CDR2L, CEBPB, CEP112, CEP126, CEP295NL, CEP95, CHAD, CHCT1, CHKA, CHMP4C, CIMIP1, CLPB, CLTC, CMPK1, COA4, COIL, COL11A1, COL14A1, COL1A1, COL22A1, COLEC10, COX11, CPT1A, CSE1L, CSH1, CSH2, CSHL1, CSTF1, CTCFL, CTHRC1, CTSA, CTSC, CTSZ, CTTN, CUEDC1, CWC15, CYB561, CYP24A1, CYP2J2, CYP4A11, CYP4A22, CYP4B1, CYP4X1, CYP4Z1, CYTH1, DAB1, DBNDD2, DBT, DCAF13, DCAF7, DCUN1D5, DDX27, DDX4, DDX42, DDX5, DEFB108B, DENND6A, DEPTOR, DERL1, DGAT2, DGKE, DHCR7, DHX40, DLX3, DLX4, DMBX1, DNAAF11, DNAH17, DNAJB13, DNAJC6, DNTTIP1, DOCK7, DOK5, DPH5, DPM1, DPYD, DROSHA, DSCC1, DYNC2H1, DYNLL2, EDN3, EFCAB13, EFCAB14, EFCAB3, EFCAB7, EFR3A, ELAVL4, ELMO2, EME1, ENDOD1, ENGASE, ENPP2, EPN3, EPPIN, EPPIN-WFDC6, EPX, ERBB2, ERN1, EXT1, EXTL2, EYA2, FAAH, FABP12, FABP4, FABP5, FABP9, FADD, FADS6, FAF1, FAM117A, FAM135B, FAM168A, FAM209A, FAM209B, FAM91A1, FBXO32, FCHSD2, FDXR, FER1L6, FGF19, FGF3, FGF4, FGGY, FITM2, FOLR1, FOLR2, FOLR3, FOXD2, FOXE3, FRRS1, FTSJ3, FZD6, GAL, GCNT7, GDAP1L1, GDPD1, GH1, GH2, GIP, GNA13, GNAS, GNGT2, GOLPH3, GPBP1L1, GPR88, GRB7, GRM5, GSDMC, GTSF1L, HAS2, HEATR6, HECTD3, HELZ, HHLA1, HID1, HLF, HNF4A, HOOK1, HOXB1, HOXB13, HOXB2, HOXB3, HOXB4, HOXB5, HOXB6, HOXB7, HOXB8, HOXB9, HPDL, HSF5, ICAM2, IFT52, IGF2BP1, IGHMBP2, IKZF3, IL18BP, IL40, IMPA1, INPPL1, INTS2, ITGA3, IVL, JAK1, JMJD6, JPH2, JUN, KANK4, KAT7, KCNB1, KCNG1, KCNH6, KCNK15, KCNQ3, KCNS1, KCTD2, KDM4D, KDM4E, KHDRBS3, KIF2B, KLF10, KLHL27, KLHL38, KMT5B, KNCN, KPLCE, KPNA2, KPRP, KRTAP5-10, KRTAP5-11, KRTAP5-7, KRTAP5-8, KRTAP5-9, L1TD1, L3MBTL1, LAMTOR1, LCE1A, LCE1B, LCE1C, LCE1D, LCE1E, LCE1F, LCE2A, LCE2B, LCE2C, LCE2D, LCE3A, LCE3D, LCE3E, LCE4A, LCE6A, LELP1, LEPR, LEPROT, LGALS3BP, LIMD2, LPO, LRP5, LRRC37A3, LRRC39, LRRC41, LRRC59, LRTOMT, LUC7L3, LURAP1, MAL2, MAP3K3, MAST2, MATN4, MBTD1, MC3R, MED1, MED13, MED30, METTL23, METTL2A, MFSD11, MGAT5B, MIEN1, MILR1, MIMS2, MKNK1, MKS1, MMACHC, MMD, MMP1, MMP10, MMP12, MMP13, MMP20, MMP27, MMP3, MMP7, MMP8, MMP9, MOB3C, MOCS3, MOGAT2, MPO, MRC2, MRGPRD, MRGPRF, MRPL13, MRPL21, MRPL27, MRPL48, MRPL58, MRPS23, MSI2, MTBP, MTMR12, MTMR4, MTSS1, MUTYH, MXRA7, MYBL2, MYC, MYCBPAP, MYEOV, MYSM1, NACA2, NADSYN1, NAE1, NASP, NCOA3, NCOA5, NDRG1, NDUFB9, NELFCD, NEURL2, NEUROD2, NFATC2, NFE2L1, NFIA, NGFR, NME1, NME1-NME2, NME2, NMU, NOG, NOL11, NPEPL1, NPEPPS, NSMCE2, NSUN4, NUMA1, NXPH3, OC90, OCSTAMP, ODF1, OLFM3, OMA1, OR4D1, OR4D2, OSER1, OTOP2, OTOP3, P2RY2, P2RY6, PAAF1, PABPC1L, PAG1, PALMD, PARD6B, PATJ, PCIF1, PCK1, PCTP, PDCL2, PDE12, PDE2A, PDE4B, PDK2, PDZD2, PDZK1IP1, PECAM1, PFDN4, PGAP3, PGM1, PGS1, PHB1, PHF20L1, PHOSPHO1, PHOX2A, PI3, PIGT, PIK3R3, PITPNC1, PKIG, PLEKHB1, PLPPR4, PLPPR5, PLTP, PMEPA1, PMP2, PNMT, POLG2, POMGNT1, POU5F1B, PPFIA1, PPM1D, PPM1E, PPME1, PPP1R1B, PPP1R9B, PPP6R3, PRAC1, PRAC2, PRDX1, PRELID3B, PREX1, PRKAA2, PRKAR1A, PRKCA, PRR11, PRR29, PRRG4, PSMC5, PSMD12, PTGIS, PTPN1, PTRH2, R3HDML, RAB22A, RAB38, RAB6A, RAD21, RAD51C, RAD54L, RAE1, RAVER2, RBFOX3, RBM38, RBPJL, RELT, RGS9, RIMS2, RIMS4, RNF11, RNF114, RNF121, RNF139, RNF43, RNFT1, ROR1, RPS6KB1, RRM2B, RSAD1, RTCA, S1PR1, SACK1A, SALL4, SAMD12, SAMD14, SASS6, SCN4A, SCPEP1, SDC4, SEMG1, SEMG2, SERINC3, SESN3, SGCA, SGIP1, SGK2, SHANK2, SKA2, SKAP1, SLA, SLC10A5, SLC12A5, SLC13A3, SLC16A6, SLC25A32, SLC2A10, SLC30A7, SLC30A8, SLC35A3, SLC35B1, SLC35H1, SLC5A9, SLC71A1, SLC9A8, SLMAP, SLPI, SMARCD2, SMCP, SMG8, SMURF2, SNAI1, SNF8, SNTB1, SNX11, SNX16, SNX19, SNX21, SNX7, SOCS3, SPAG9, SPATA2, SPATA20, SPATA25, SPATA6, SPINT3, SPINT4, SPO11, SPOP, SPRR1A, SPRR1B, SPRR2A, SPRR2B, SPRR2D, SPRR2E, SPRR2F, SPRR2G, SPRR3, SPRR4, SQLE, SRSF1, SRSF2, SRSF6, SRSF8, ST3GAL1, ST6GALNAC1, ST6GALNAC2, STARD10, STARD3, STAU1, STIL, STK4, STRADA, STX16, STXBP4, SULF2, SUPT4H1, SYNGR2, SYS1, TAC4, TACO1, TACSTD2, TAF2, TAL1, TANC2, TATDN1, TBC1D31, TBX2, TBX4, TCAP, TESK2, TESMIN, TEX14, TEX2, TEX38, TFAP2C, TG, THAP12, TIMP2, TK1, TLK2, TM2D1, TMC6, TMC8, TMEM100, TMEM123, TMEM235, TMEM65, TMEM69, TMEM71, TMEM92, TNFRSF11B, TNNC2, TNRC6C, TOB1, TOE1, TOM1L1, TOMM34, TOX2, TP53RK, TP53TG5, TPCN2, TRABD2B, TRIB1, TRIM25, TRIM37, TRMT13, TSHZ2, TSPAN1, TSPOAP1, TTC39A, TTLL6, TTPAL, TUBB1, TUBD1, TYW2, UBE2C, UBE2U, UBE2V1, UBE2Z, UBR5, UCP2, UCP3, UQCRH, UROD, USH1G, USP1, USP32, USP36, UTP18, UTP23, UVRAG, VAPB, VCAM1, VEZF1, VMP1, WFDC10A, WFDC10B, WFDC11, WFDC12, WFDC13, WFDC2, WFDC3, WFDC5, WFDC6, WFDC8, WFDC9, WFIKKN2, WIPI1, WNT11, XYLT2, YAP1, YPEL2, YWHAB, ZBP1, ZBTB10, ZFAND1, ZFAT, ZFP64, ZFR, ZHX1, ZHX1-C8orf76, ZHX2, ZMYND8, ZNF217, ZNF334, ZNF335, ZNF572, ZNF652, ZNF704, ZNF831, ZNFX1, ZSWIM1, ZSWIM3, ZSWIM5
Column: mmc6.xlsx-Supp_data_3-Significant_CNAs_of_the_hidradenocarcinoma_1
Caption: Supplementary_data6

Genes (274): ACER2, ACO1, ACRBP, ACSM4, ADAM30, ADAMTSL1, AK3, ALDH1B1, ANKRD18A, ANKRD18B, ANKRD20A1, APOBEC1, APTX, AQP3, AQP7, ARHGEF39, ARID3C, ATN1, ATOSB, B4GALT1, BAG1, BCL2L1, BNC2, BRD10, C12orf57, C1R, C1RL, C1S, C3AR1, CA9, CCDC107, CCDC171, CCIN, CCL19, CCL21, CCL27, CD163, CD163L1, CD27, CD274, CD4, CD72, CD9, CDC37L1, CDCA3, CER1, CHD4, CHMP5, CIMIP2B, CLEC4A, CLEC4C, CLEC6A, CLSTN3, CLTA, CNBD2, CNTFR, CNTLN, CNTNAP3, CNTNAP3B, COPS7A, COX4I2, CREB3, DCAF10, DCAF12, DCTN3, DEFB115, DEFB116, DEFB118, DEFB119, DEFB121, DEFB123, DEFB124, DENND4C, DMRT1, DMRT2, DMRT3, DNAI1, DNAJA1, DNAJB5, DOCK8, DUSP15, EEF1A2, EMG1, ENHO, ENO2, ERMP1, EXOSC3, FAM219A, FAM221B, FANCG, FBXO10, FOCAD, FOXD4L3, FOXD4L5, FOXD4L6, FOXJ2, FOXS1, FREM1, FRMPD1, GALT, GAPDH, GBA2, GDF3, GLDC, GLIPR2, GLIS3, GNB3, GNE, GPR162, GRHPR, HACD4, HAUS6, HINT2, HM13, HMGCS2, HRCT1, ID1, IFFO1, IFNA1, IFNA10, IFNA13, IFNA14, IFNA16, IFNA17, IFNA2, IFNA21, IFNA4, IFNA5, IFNA6, IFNA7, IFNA8, IFNB1, IFNW1, IGFBPL1, IL11RA, IL33, ING4, INSL4, INSL6, JAK2, KANK1, KCNV2, KDM4C, KIF24, KLHL9, LAG3, LOC730098, LPAR5, LPCAT3, LRRC23, LTBR, LURAP1L, MELK, MLANA, MLF2, MLLT3, MPDZ, MRPL51, MSMP, MYLK2, NANOG, NANOGNB, NBPF8, NCAPD2, NDUFB6, NECAP1, NFIB, NFX1, NOL6, NOP2, NOTCH2, NPR2, NUDT2, OR13J1, OR2S2, P3H3, PAX5, PDCD1LG2, PEX5, PHB2, PHF24, PHGDH, PIANP, PIGO, PLEKHG6, PLGRKT, PLIN2, PLPP6, POLR1E, PRSS3, PSIP1, PTMS, PTPN6, PTPRD, PUM3, RANBP6, RBP5, RCL1, RECK, REG4, REM1, RFX3, RGP1, RIC1, RIGI, RLN1, RLN2, RNF38, RPP25L, RPS6, RRAGA, RUSC2, SAXO1, SCAND1, SCNN1A, SEC22B, SH3GL2, SHB, SIGMAR1, SIT1, SLC1A1, SLC24A2, SLC2A14, SLC2A3, SMARCA2, SMU1, SNAPC3, SPAG8, SPATA31A1, SPATA31A3, SPATA31A5, SPATA31A7, SPATA31F1, SPATA31F3, SPATA31G1, SPATA6L, SPINK4, SPMIP6, SPSB2, STOML2, TAF1L, TAPBPL, TESK1, TLN1, TMEM215, TMEM8B, TNFRSF1A, TOMM5, TOPORS, TPD52L3, TPI1, TPM2, TPX2, TRMT10B, TTC39B, TYRP1, UBAP1, UBAP2, UBE2R2, UHRF2, UNC13B, USP5, VAMP1, VCP, VLDLR, ZBTB5, ZCCHC7, ZDHHC21, ZNF384, ZNF658, ZNF705A, ZNG1A, ZNG1E, ZNG1F
Column: mmc7.xlsx-CNA_MN4_caner_all-Significant_CNAs_of_hidradenocarcinoma_2_log_2_copy_number_ratio
Caption: Supplementary_data7

Genes (512): AARD, ABRA, ABRACL, ADAT2, ADCK5, ADCY8, ADGB, ADGRB1, ADGRG6, ADHFE1, AGO2, AHI1, AIG1, AKAP7, ALDH8A1, ANGPT1, ANKRD46, ANXA13, ARC, ARFGEF1, ARFGEF3, ARG1, ARHGAP12, ARHGAP18, ARHGAP39, ARHGEF10, ARMC1, ASAP1, ASPH, ATAD2, ATP6V0D2, ATP6V1C1, ATP6V1H, AZIN1, BAALC, BCLAF1, BHLHE22, BOP1, C8orf33, C8orf34, C8orf44-SGK3, C8orf76, C8orf82, C8orf88, C8orf89, CA1, CA13, CA2, CA3, CA8, CALB1, CATSPERQ, CCDC166, CCDC28A, CCND1, CCNE2, CDH17, CEBPD, CFAP418, CHCHD7, CHD7, CHMP4C, CHRAC1, CITED2, CLN8, CLVS1, CLXN, CNBD1, CNGB3, COL14A1, COL22A1, COLEC10, COMMD5, COPS5, COX6C, CPA6, CPNE3, CPQ, CPSF1, CPT1A, CRH, CRISPLD1, CSMD3, CSPP1, CTHRC1, CYC1, CYP11B1, CYP11B2, CYP7A1, CYP7B1, DCAF13, DCAF4L2, DCSTAMP, DECR1, DENND3, DEPTOR, DERL1, DGAT1, DNAAF11, DNAJC5B, DPY19L4, DPYS, DSCC1, E2F5, EBAG9, ECT2L, EEF1D, EFR3A, EIF3E, EIF3H, EMC2, ENPP1, ENPP2, ENPP3, ENY2, EPB41L2, EPM2A, EPPK1, ERICH5, ESRP1, EXOSC4, EXT1, EYA1, EYA4, EYS, FABP12, FABP4, FABP5, FABP9, FAM110B, FAM135B, FAM91A1, FBXL6, FBXO30, FBXO32, FBXO43, FER1L6, FGF19, FGF4, FOXH1, FSBP, FUCA2, FZD6, GAL, GDAP1, GDF6, GEM, GGH, GINM1, GLI4, GML, GPAA1, GPIHBP1, GPR20, GPT, GRHL2, GRINA, GRM1, GSDMC, GSDMD, HAS2, HBS1L, HEBP2, HECA, HEY1, HGH1, HHLA1, HIVEP2, HNF4G, HSF1, IFNGR1, IGHMBP2, IL20RA, IL22RA2, IL7, IMPA1, INTS8, IYD, JPH1, JRK, KATNA1, KCNB2, KCNK9, KCNQ3, KCNS2, KCNV1, KHDRBS3, KIF5B, KIFC2, KLF10, KLHL38, L3MBTL3, LACTB2, LAMA2, LAPTM4B, LATS1, LGSN, LRP11, LRP12, LRRC14, LRRC24, LRRC69, LRRCC1, LTV1, LY6D, LY6E, LY6H, LY6K, LY96, LYN, LYNX1, LYPD2, LYPLA1, LYZL2, MAF1, MAL2, MAP3K5, MAP3K8, MAP7, MAPK15, MATN2, MCM4, MCMDC2, MED23, MED30, MMP16, MOS, MOXD1, MRGPRD, MRGPRF, MROH1, MROH5, MROH6, MRPL13, MRPL15, MRPL21, MRPS28, MSC, MTBP, MTDH, MTERF3, MTFR1, MTFR2, MTHFD1L, MTPAP, MTSS1, MYB, MYBL1, MYC, MYEOV, MYOM2, NAPRT, NBN, NCALD, NCOA2, NDRG1, NDUFAF6, NDUFB9, NECAB1, NHSL1, NIPAL2, NKAIN3, NMBR, NPBWR1, NRBP2, NSMAF, NSMCE2, NUDCD1, NUP43, OC90, ODF1, OLIG3, OPLAH, OPRK1, OR2A4, OSGIN2, OSR2, OTUD6B, OXR1, PABPC1, PAG1, PARP10, PBOV1, PCMT1, PCMTD1, PDE7A, PDE7B, PDP1, PENK, PERP, PEX2, PEX3, PEX7, PHACTR2, PHF20L1, PHF3, PI15, PKHD1L1, PKIA, PLAG1, PLAGL1, PLEC, PLEKHF2, PLEKHG1, PMP2, POLR2K, POP1, PPIL4, PPP1R14C, PPP1R16A, PPP1R42, PRDM14, PREX2, PRKCQ, PRKDC, PSCA, PSKH2, PTDSS1, PTEN, PTK2, PTP4A1, PTP4A3, PUF60, PXDNL, RAB2A, RAB32, RAD21, RAD54B, RAET1E, RAET1G, RAET1L, RALYL, RB1CC1, RBM12B, RDH10, RECQL4, REPS1, RGS20, RGS22, RHPN1, RIDA, RIMS2, RIPK2, RMDN1, RNF139, RNF19A, RP1, RPL30, RPL7, RPL8, RPS12, RPS20, RRM2B, RRS1, RSPO2, RUNX1T1, SACK1A, SACK1H, SAMD12, SAMD3, SAMD5, SASH1, SBSPON, SCRIB, SCRT1, SCX, SDC2, SDCBP, SDR16C5, SF3B5, SGK1, SGK3, SHARPIN, SHPRH, SLA, SLC10A5, SLC18B1, SLC25A32, SLC26A7, SLC2A12, SLC30A8, SLC33A2, SLC35D3, SLC39A4, SLC45A4, SLC52A2, SLC7A13, SLCO5A1, SLURP1, SMLR1, SNAI2, SNTB1, SNTG1, SNX16, SNX31, SOX17, SPAG1, SPATC1, SPIDR, SQLE, ST18, ST3GAL1, STAU2, STK3, STMN2, STX11, STX7, STXBP5, SULF1, SUMO4, SYBU, TAAR1, TAAR2, TAAR5, TAAR6, TAAR8, TAAR9, TAB2, TAF2, TATDN1, TBC1D31, TBPL1, TCEA1, TCF21, TCF24, TERF1, TESMIN, TG, TGS1, THEM6, TIGD5, TMEM200A, TMEM244, TMEM64, TMEM65, TMEM67, TMEM68, TMEM70, TMEM71, TMEM74, TNFAIP3, TNFRSF11B, TONSL, TOP1MT, TOX, TP53INP1, TPCN2, TPD52, TRAM1, TRAPPC9, TRHR, TRIB1, TRIM55, TRIQK, TRPA1, TRPS1, TSNARE1, TSPYL5, TTPA, TXLNB, TYW2, UBE2V2, UBE2W, UBR5, UBXN2B, ULBP1, ULBP2, ULBP3, UQCRB, UST, UTP23, UTRN, VCPIP1, VNN1, VNN2, VPS13B, VPS28, VTA1, WDR97, WWP1, XKR4, XKR9, YTHDF3, YWHAZ, ZBTB10, ZC2HC1A, ZC2HC1B, ZC3H12D, ZC3H3, ZEB1, ZFAND1, ZFAT, ZFHX4, ZFP41, ZFPM2, ZFTRAF1, ZHX1, ZHX1-C8orf76, ZHX2, ZNF16, ZNF250, ZNF251, ZNF34, ZNF438, ZNF517, ZNF572, ZNF623, ZNF696, ZNF7, ZNF704, ZNF706, ZNF707
Column: mmc4.xlsx-CNA_MN2_caner_all-Significant_CNAs_of_the_porocarcinoma3_log_2_copy_number_ratio
Caption: Supplementary_data4

Paper: PMC10641284 (part 1 of 2)
